Paper: PMC5154510
Source: Rummagene, which extracts columns of genes from supplementary tables. Genes are given as human symbols even where the study used another organism, and not in the table's order.

Column: pmed.1002193.s016.xlsx-S4-Gene
Caption: cases (arbitrary cutoff, unadjusted p < 0.002; S10 Fig). Among the 50 genes identified (**S3 Table**)  Fifty genes included in the BRCA deficiency signature.(XLSX)  Click here for additional data file
Genes (47): YWHAB CCDC138 C1QTNF1 ZSCAN30 SLC25A24 MELK NPAS3 PEX1 MTFR1 NDRG2 RASGEF1C DARS2 HEXA CALML4 CSE1L TM2D3 GDPGP1 SNX22 IL17RC TCP1 TGS1 C18orf21 CITED4 CCDC57 TLNRD1 TMPRSS4 HNRNPR SENP8 B4GALT5 BRCA1 SACK1D PRKDC SRPK1 SMARCC1 MCM4 VTA1 CCT2 MAP3K4 MTHFS SNX33 SAMD4B MRAS DDX21 RACGAP1 ELP2 GLRX PEX3
